Gene lists read by software from the paper's tables and supplementary files (Rummagene). Names were converted to human gene symbols, whatever the organism studied; row order is not kept.

Genes (38): AKR1C3, MPO, ABCB1, ADORA1, BACE1, GSK3B, CA12, PARP1, SYK, MMP2, ALOX12, AHR, PTGS2, PTK2, ARG1, ALOX15, ESR1, CA2, ALOX5, SRC, MMP9, MMP12, PFKFB3, CYP19A1, ESR2, ADORA2A, TTR, ABCG2, CA3, GLO1, CD38, AKT1, CFTR, EGFR, MAOA, CXCR1, MMP13, MMP3
Column: bmr.0270.f1.docx-1-Common_name

Genes (20): ARG1, MAOA, CA12, CA2, TTR, GSK3B, ALOX12, ALOX15, ABCB1, GLO1, ADORA1, ALOX5, ABCG2, CYP19A1, MMP2, ESR2, SYK, AHR, MMP9, ADORA2A
Column: bmr.0270.f1.docx-2-Common_name

Genes (5): AHR, ABCB1, ALOX5, CA2, CA12
Column: bmr.0270.f1.docx-3-Common_name

Paper: PMC12604056
